Paper: PMC8724010 (part 1 of 2)
Source: Rummagene, which extracts columns of genes from supplementary tables. Genes are given as human symbols even where the study used another organism, and not in the table's order.

Column: 41388_2021_2039_MOESM4_ESM.xls-exclusive_list-PNT1A
Caption: (ASPC) and 1384 genes in PC-3 (AIPC). Menin TSS targets are listed in Table **S8**  Table S8
Genes (257): ATM, IRAK3, POU2F1, THBS4, RTKN2, KLF6, GBF1, PPP1R3C, FSIP1, SPAG9, RHOBTB1, CSGALNACT2, GATA4, OTUD3, PNP, COPB1, TUBD1, ANKS1B, TCTN1, USP44, DNAJB4, PNPT1, LMO3, ZFP64, PRSS23, RIMS2, EIF4EBP2, PRKCQ, VOPP1, RGS20, DHRS7B, HRH1, KCNG3, CYP24A1, FOXD3, MINDY2, TLR6, MYCBP, PUF60, BACE1, TTF1, MECOM, GJB7, PRPF40B, ATOH7, PNO1, TIPIN, ENPP4, ELOVL2, MMD, HMOX1, CCDC169, CAVIN1, TIMM17A, RNF125, MTA3, HFE, CDYL, DNAJC14, ELAPOR2, TOM1L1, IPO11, CAST, HBS1L, GRAMD2B, XRCC6, RSPH3, KCNQ5, ADD2, ZNF860, LIMS1, DGCR2, GNPTAB, PALD1, SRBD1, MTRF1, SENP2, KCNMB3, RALGDS, RAB30, TTC9, KAT6B, JAM3, TMEFF1, C17orf58, MED6, CACNA2D1, KLHL36, DAZAP2, FBXO46, ACBD3, RBM7, LURAP1L, TEX2, NIPAL1, DERL1, MYO3A, DMC1, ZIC4, BACH1, GOLIM4, MTX3, ZBTB41, VPS13B, PTGR1, ECD, TLR3, ORC2, EDC3, ALX1, DGUOK, GRAMD1B, PPP2R5A, SMAD3, PAK1, UBE2Z, TUFT1, BID, HTR7, STOX1, PARP6, RBCK1, ABCA5, MALSU1, MARCHF3, C8orf88, HOXD1, NUP214, DYNC2I2, POPDC1, SETD1A, PRCC, ANGPTL5, CREB3, SNX10, FAM149B1, PRMT2, KAZN, ITGAV, SYPL2, EIF3F, PIBF1, ITGB1, EIF3CL, PALM2AKAP2, CPNE8, LYST, VPS50, AKR1B1, HTR2B, FAM120B, PTPRE, HOXA5, CSNK2A1, ATP11A, FOXP2, ZNF138, CEP128, SNTB1, SPATA6, TLN1, DIS3, DEPDC7, ADAM23, TXNRD1, ZNF655, ATRNL1, NSA2, ALDH1L2, ARPC1B, LRP1B, SAR1A, DDX39B, HDLBP, CADM1, H4C16, PSMC1, MCOLN3, CLCC1, NDNF, RASAL2, CCDC169-SOHLH2, GNA12, NFKBIL1, BMAL1, CACHD1, VRK3, PDE4D, SFMBT2, RGS16, CHRFAM7A, FBXO11, ABL2, ACTR6, KAT7, LONRF2, PPP1R12A, MDM4, TOX4, ATXN7, TSC22D1, CELF2, ANKRD1, LNPEP, HOXA6, YPEL5, ACBD6, PDCD5, UCHL1, APC, DOK5, CEP126, ZNF749, TJP2, BDNF, TWIST2, TMEM248, MDFIC, SHOC1, FLNC, EPOP, PRMT1, FBXO17, RBIS, DNAJA4, NACA2, POU6F1, ATP5PF, TPM1, BMERB1, ACSF3, PRTFDC1, MARCHF7, RSRP1, MTSS1, CREB5, OSBPL10, RPL11, MYL12A, HESX1, LDAH, GALC, NKX2-1, TRMO, CD58, ZYG11A, NANOS1, RUNX2, BMP5, MSH6, EHHADH, RAVER1, OMA1, SLC35D2, IFT80, VIM, HSPB8

Column: 41388_2021_2039_MOESM4_ESM.xls-exclusive_list-LNCaP
Caption: (ASPC) and 1384 genes in PC-3 (AIPC). Menin TSS targets are listed in Table **S8**  Table S8
Genes (2294): CD302, RANBP6, ALX4, TPP1, H2BC26, TMEM87A, CACNB2, FKBPL, ANG, DNAH5, CSRP1, PPP1R17, OSBPL9, FAM131B, PRODH2, CMTM8, H2AC16, SPINK13, PELI2, VPREB3, CCDC28A, OR5H1, TIPE2, ZSCAN20, PIGV, ZNF821, TMEM184A, SLC12A6, RPF2, ZFP82, H2BC5, ANGEL1, STARD3, CDK18, RUVBL1, BBS7, RBM4B, TMEFF2, BORCS8-MEF2B, RIC8A, PRDM15, TDRD1, THAP7, POTEJ, GCOM1, LEPR, H3-3B, ALG3, NCOR2, ELMOD1, SMIM11, GNAI2, INSL5, UGT2A1, SP7, EIF4EBP3, MAPK12, CYB561D2, STK33, PPARGC1B, ATP6V1F, ZFP1, CDPF1, SEC23B, ALDH3B2, SLC44A3, MRPS35, SYCP1, HHLA2, SMDT1, ZNF597, OR1E1, PIK3R1, THUMPD3, LRIF1, ACTL10, BTBD9, CBX6, BET1L, COL26A1, C1orf210, C1orf174, EMC6, VAMP2, EN2, TRPV6, MCC, SAP18, ZNF460, MINDY4, REEP4, ZNF566, STXBP3, CSTPP1, MAFB, NHSL3, FOXP1, LDHA, INCA1, FRMD6, PNPLA7, OCIAD2, ARHGAP8, MME, LAD1, MECR, PHLPP2, TXNDC15, CLDND1, ZNF586, ZNF76, ZNF559, CRP, DNAJB12, CYTH1, DIRAS2, INTS1, PSMC3, SLC6A11, MFSD12, NRN1, CHTF18, HOOK2, SLC38A9, PATE3, ICA1, CLDN8, B4GALT3, POMZP3, MAP2K6, HJV, MTX1, ZNF511, TMEM134, TMEM9B, VPS33A, APBB3, AQP11, TBC1D3L, PHB2, DHX34, USP17L19, HOXA1, EDARADD, SPMIP11, CYFIP2, ERCC4, PTCH1, VPS41, ZCCHC4, EYA2, GRTP1, TAB1, MPP2, MFN2, UNC119, LUZP2, POLRMT, FBXO32, SBSN, POLR2L, TMEM161A, ZNF684, ELF3, ABCA4, DNM1, LIMK1, KLHDC4, CWC25, SEMA6C, IBA57, MPP7, FGD4, PLXNB2, SGF29, GML, TNFRSF12A, DPP7, DMAC1, NBAS, SLCO4C1, GMPR2, GKAP1, FCRL5, FHIP1B, NOP9, ZNF737, SIRT2, RFFL, USP17L27, NUDT16, FKBP5, GPS1, PEX7, TEN1, NT5DC1, GPN2, ZNF10, ZNF362, JAG2, LARP1, PRB1, KCNN2, SLC26A1, HSPA12A, SLC35C1, HEXA, NAGA, ZNF382, CAMTA1, GCNT1, PGAP3, SLC2A4RG, CDS1, ERAL1, KSR2, DEPTOR, CLMP, NAPA, DIPK1B, TTYH3, TAFA4, ARHGAP32, ZFAND6, STKLD1, TARBP2, PTGER4, RUSF1, JAM2, EPB41L3, COA6, CACNB1, RTF1, SLC2A6, STK32C, MPST, ZNF2, FBXL12, ARHGAP9, SMN1, ST20-MTHFS, FAM86B1, CYB5R1, LONRF1, SCOC, ZNF202, ABCA2, QPCTL, ZNF559-ZNF177, PSMC3IP, HSD17B6, NME6, OR2F2, RABGGTA, STX6, PLIN3, HTR3B, METTL17, LIMA1, HES1, FOLH1, KRTAP9-3, VSTM2L, POP4, SYTL1, NME1, ARPC5, PPIE, THOC6, JPH1, CREB3, OGN, SNRPN, CTXN1, SPATA45, ABCB9, WIPI1, LANCL2, TTLL12, TMCC1, FAM3D, PRPF4, GPANK1, ZMYND11, NUDT22, WFDC10B, C11orf24, IQANK1, EIF4G3, PTPRT, NINJ1, NRSN2, ALKBH1, CDC42BPG, PLCD3, PLA2G4F, SLC30A8, ACP3, DDT, RDM1, PRRT2, POMGNT1, ACBD4, NUP93, MUC13, RNF187, MPL, ZNF580, TIMM22, JUP, PDX1, DDR1, WFDC13, TESMIN, RBM23, TIMM13, SLC37A1, NOC2L, ZNF70, PTGIS, CHD7, NME5, DAPK3, CCNB1, RNF43, RGS3, GIMAP4, RRP12, TMEM214, ANPEP, CNOT3, UGT2B15, KY, OR4K14, COX6B1, LHX8, CFAP141, PSMD8, HERC3, TRIM16, PTER, TTC21B, NWD1, CBLN3, SUMF1, AP5B1, ZNF891, MFHAS1, ZNF512B, ZNF549, EPN3, ASL, ZNF707, GPX8, MYBBP1A, GOLGA8O, PPFIA4, MED18, PMP2, NEIL2, MRPL46, NFKBIA, DPAGT1, VASN, OSBPL3, TRABD, MSX2, AGRP, PPAN-P2RY11, C20orf144, ZNF808, VPS39, ACOX2, KCTD15, PRKAG2, DAPK1, ZNF117, PCLAF, CFAP68, POLR1E, PRLHR, XKR9, SLC12A8, HIVEP3, NMNAT2, C6orf47, CDAN1, IFNA16, POLE4, DIXDC1, DHRS7C, RDH11, SERINC4, CDC14A, FAM229A, VCP, UGGT2, PAF1, RASL11B, TECPR2, MAP7D1, FAM86B2, TMEM14C, NPL, PLD2, ULK2, VXN, C2, TRMU, HOXB8, RNF224, TBC1D3, ATG5, PBOV1, MXD3, OR7A10, CENPH, MTUS1, ANXA13, GHR, DHPS, CRIPTO, ACVR2B, NPM3, ESRP1, CDC14C, LTO1, FAM227A, SGK2, COPRS, DNAJC4, KMT2B, ZSCAN5A, AHCYL1, PSME3, PPP1CA, GPAT4, WDR5B, TBCE, DNAH12, ZNF461, STEAP1B, KCND2, ZNF385B, BIK, OTOP1, ATF6B, SLC25A23, ABCA6, CHID1, GPC2, ZNF736, METTL22, KLC2, SPINT4, MYL5, PDE9A, LIMK2, IQCF6, GNA11, TJP1, MAP3K9, RCN3, AP4M1, SERF2, SORBS1, CIZ1, MR1, H2AJ, SYCE3, ZNF251, DUS2, CTNNA1, MAPKAPK3, SBDS, TOX2, FAM219B, TBC1D21, ARSG, DNAJA3, RFNG, SMIM12, DGAT2, RAC3, FOXA3, DIRAS3, EPB41L1, PLXDC2, GOLGA6C, RNASEH2C, SYNGR2, AMPD2, KIF1C, ADAMTS1, PITPNM1, ZNF845, TRIM65, GDF9, C3orf80, SYBU, PASK, NRDE2, H6PD, SDC2, H3C11, PPFIA2, OS9, RXYLT1, PMVK, EMC3, AIG1, NUBP1, RELN, KCNA5, CBX2, MCM9, RNF32, TP53TG3D, AGBL4, CDK5RAP3, NPIPB3, RHOU, OR2B2, SORBS2, KREMEN1, ZNF879, SRXN1, LMNTD2, PGAP6, EFCAB3, FASTKD2, GNRH2, ERI1, UQCRQ, C9orf152, VSIG10L, MGAT4A, SUMO4, FURIN, EIF3K, CD2BP2, ASPSCR1, PKN1, HELZ2, ABCA7, B9D1, VPS25, FBXW5, CEP131, PABPC1L, POLD1, LRRC70, IGF2, PPIAL4E, PGBD2, NDUFS2, MEF2C, SLC16A14, NKAIN3, MLF2, TTC39B, KCTD1, RASSF5, IGDCC3, MSX1, MTO1, ARHGAP40, KCNN3, DMAP1, MRPS2, CYP4X1, MRPL4, RNASE9, GOLGA6A, PIH1D1, ST6GALNAC1, GALNT14, SFT2D1, FMN1, CIPC, ZNF524, TNNI3K, NACC2, MOK, HPS4, LIME1, RCN2, GLMP, SLC25A19, ATXN7L1, OSBPL2, RAB6C, KCTD13, SNX19, PTPN3, ZNF492, ATP8B2, SF1, FNDC9, MYZAP, GOLGA8K, GPAM, PER1, NT5C, ZFP41, HHAT, DGCR2, NCAM2, ASAH2B, LGR6, HSCB, SACK1H, CREG1, NOMO3, CFAP74, ZDHHC18, CZIB, RAD9A, PLEKHA1, SETMAR, EML1, LIMS1, ZNF691, SERPING1, ADAP1, PPP2R3A, BOD1L1, SLC9A5, MNX1, H1-10, STX18, GGT7, KIAA0586, ST6GALNAC4, ZNF714, XIRP1, GPRIN2, ARL4D, VDR, MRPL41, SLC41A3, PSAP, POC5, PCDHGC5, SREBF1, HOXB7, FRAT1, FGFRL1, ANKRD54, ATP5ME, IQCC, CYP21A2, NFKBIB, CD81, C6orf132, CKLF, PRDM9, FCF1, ANGPTL3, IKZF3, ATP2C1, PC, SACK1F, ST8SIA4, CSH2, H1-0, TMEM184C, ZNF658, ACTL6B, KCNIP2, CXCL16, RANBP3, AFAP1L2, IFT22, RXRA, RETREG3, EEF1A2, LAMB4, SAT2, SLC33A2, CAB39L, IFITM2, PKIG, CUEDC2, FBXW7, LSG1, VOPP1, VHLL, EPB41, MYCL, RBM44, PRAMEF17, THRB, KATNIP, ZNF608, ZNF717, NOTCH1, MAP7, TRIM68, C1orf53, FN3KRP, HSPB2, PRSS1, MYORG, ZBTB20, MARVELD1, DDTL, FMC1-LUC7L2, KLB, B3GALT2, C11orf52, EBLN2, MED4, OTUD7A, TPPP, CCSER2, SCAMP2, NUP214, TUBG1, CPA4, GMNC, SLC60A2, COPS7A, NGDN, TANGO2, KLHL26, ZHX2, MEST, ZNF570, HOXC6, DRC3, LIMCH1, NPBWR1, HCFC1R1, EPCAM, ACO2, SPATA7, WDR90, IRF6, RXFP4, CARNS1, ARHGAP44, SPTBN4, XAB2, THNSL2, ARPC4, PTP4A2, KRTAP9-2, PAX1, NCOA7, NICN1, SDK1, S100PBP, WIPF2, TSGA13, SPSB2, MASP2, PCDHGC4, TADA3, CDK9, ZNF431, IDH2, CNGA1, OTOP3, THSD7A, RABL3, THG1L, BANP, COG3, CC2D1B, TRAF1, PEF1, LTBR, FRMPD2, TMEM140, LIN37, CDKL3, OR1C1, ZNF624, OAZ2, TST, RPL7, TYW1, PDCL, AARSD1, ZBTB17, RPP25L, LYRM9, OR6M1, SYMPK, SBK3, SRP68, NID2, RASSF6, ZIC2, CCDC122, ADD3, RAB6B, NPRL2, GPR12, NCOA1, PDE4D, NTSR1, PDHB, UBXN8, MAML3, URM1, STARD10, YIPF1, CSRNP1, MST1, RNF122, TSSC4, RNASEH2A, PNLIP, SPSB3, REDIC1, YRDC, IL1R1, MIEN1, PMS2, ATP12A, NOSTRIN, FDPS, FXN, RASEF, ZP3, DHRS1, CKLF-CMTM1, CCDC59, POTEE, CNPY2, FOXD4L5, PSCA, LRRN3, VKORC1, CFAP418, NR2C2AP, SWSAP1, PPFIBP2, CHMP2A, TPI1, TSHZ2, MED27, FBXO41, MFGE8, RASSF7, NCK1, SLC7A1, CKMT2, NUTF2, CXXC5, MSH3, PPAN, CTU1, CYREN, FAH, RNASEL, COPS7B, RALGAPB, DELE1, ADRB1, CIMAP3, LSR, BORCS8, CPVL, SESN2, MYH14, PIGG, CAMK1, CXADR, NEURL1B, PRR14L, EIF5, GIMAP2, GRIN3A, EPHA3, TMEM210, PPDPFL, BRD3OS, ODF2, EEF1AKMT3, PODXL2, TPD52L1, XCR1, SPDYE1, MCTP2, AQP7, STK11IP, MRFAP1, HCFC2, AMY1A, CLIC3, WNT7B, KIF3A, HTR3E, SLC29A2, UBE2I, CCNG2, A4GNT, PHF5A, BMS1, ANGEL2, TP53, PLEKHH1, IGFBP2, CLP1, REX1BD, OR2M7, KAT6B, SRI, GALR2, ANAPC4, CARHSP1, TTC39A, C12orf57, BLTP2, SZT2, H1-5, GOLGA8F, SEC13, ZNF844, SRRD, KLHL17, SURF4, CLEC3B, NECTIN4, NSMF, TK2, SMIM20, SPPL2C, ANKRD20A1, GOLGA5, ZNF488, IBSP, ZNF518B, NUBP2, ORMDL3, NFASC, LYSMD3, CTNNA3, CXCL3, NAGLU, GIPC1, STOX2, DHTKD1, CAPZB, GPR160, UBR1, ACADL, PLS1, NAB2, SLC2A7, HACL2, ATP2C2, LOC728743, SLCO2A1, ZNF614, PHKG1, MTCH1, EFCAB12, CCDC97, SPSB1, ADCK5, ID4, PATL1, MTCL2, C8orf34, TMC7, DBX1, RASGRP1, SLC28A3, C19orf53, PISD, PCP4L1, CYRIB, SMAP2, TRIM5, MSH5, FAM168A, ZNF667, MYL11, ATP6V0D2, ZNF160, MAPK7, CTSL, STXBP5L, RILPL2, ALDH16A1, GPNMB, SNURF, ATP10A, ZNF641, PPP2R2D, UQCR11, PAQR9, MAP3K13, COQ6, EIF5AL1, SLCO5A1, FBXO25, H2AC25, CEP89, CMTM1, PCDHA7, TTPA, EFHB, BRAT1, POLG, TRMO, MIEF1, COASY, ZNF548, NCR3LG1, FANCG, EEFSEC, CBS, HEPHL1, MYL6, NRARP, RPL11, MRPS18B, ZMYND15, PRR5L, MNS1, HECTD3, DNAJC14, HFM1, ALOX15B, FMC1, CDH18, SPAG7, AGO1, GPR137B, PPCS, S100A13, PEX12, PPP4R4, GINM1, TTC39C, RPTN, PRPH, CTPS1, CHEK2, XPOT, SULT1A3, PDCD10, RPP30, ZNF350, ZNF333, ERMARD, VWA2, CENPS-CORT, THBS3, USP19, MPZL2, ECH1, MORN1, DPH7, YJU2B, MAP3K4, PLCL2, SLC43A1, C19orf81, MAP2, ARHGEF28, RMI2, FRY, TUFM, ARL8A, CSN2, NTAN1, AP1AR, RHOBTB2, PGPEP1L, ZNF233, RPL18A, CCDC163, ZDHHC24, ANAPC15, TCAF1, PROM2, ZNF485, TSPO, ELN, CALD1, NEDD4L, EHMT2, SIAE, MRPS26, DYDC2, ZRANB3, SART1, LRRC47, MCAT, LPAR3, JRK, ADAMDEC1, FAM110B, ESS2, THAP4, EPHX1, NEURL4, RNF2, RASA4, DPH1, ZNHIT3, FAM81A, ABHD18, CCDC183, MAPKAPK2, WWTR1, CLASP2, SLC22A13, IPO8, ST3GAL4, DAGLA, CLN8, ENDOV, TFEC, MAD2L2, GNG4, SMG6, CDIP1, PKMYT1, CDC25C, CPLX2, PFKL, SYS1, MAPRE1, AAAS, WBP2, SDC3, DHX32, PRELID1, CYP2J2, TMX4, AKT2, RNASE4, RAB1A, GNB2, SMU1, ATOSB, TENT5C, NAIP, ARMC6, MMP15, C2orf72, IFI16, TSPAN17, GPATCH3, ANKDD1A, MTOR, OTP, MYT1, IRAK4, EIF3L, TCTN2, ACBD3, LAMTOR3, TIMM17A, RPS23, BRCA1, SHBG, GOLGA6B, ZNF829, SAPCD2, CNTN2, AREL1, TPM4, CPT2, ACY1, CORO2A, ERBB2, TNFSF8, CELF1, PNISR, PDP2, TAX1BP3, ELL3, SMARCAD1, LRRC75B, RELA, COMT, POTEH, RAB40C, ACKR3, NEK8, C19orf12, ZNF100, TMEM39A, CTSH, PPARA, FDXACB1, SCD, SAMD4B, RPS10-NUDT3, ZNF181, PCDH7, CIAO3, ZNF581, TDRP, NAV1, TSPAN9, THADA, RNF152, OR5K1, TTF1, SRSF6, FAU, FRMPD1, E2F4, PRRG4, COQ3, IL17RB, PPP1R3B, KPLCE, GOLGA8A, NETO1, DPYSL3, NPIPA5, CLCN7, COXFA4L3, ZNF814, RAB39A, AKNA, WDR89, DDX28, TROAP, COQ7, NIF3L1, MICAL2, ZNF595, METTL25, NR4A1, ETFB, MBD1, TMEM54, KLK4, C3orf62, MMACHC, ACTB, INSR, FAM149B1, PRPF18, OCLN, TMEM225B, MAF, RXRB, OPLAH, COA3, RAB6D, MRPS17, SLC43A2, NAA60, MPZL3, TNFSF15, NFKBID, DDX54, KLK2, BAG5, EIF3D, MTFP1, NPRL3, BLNK, PAGR1, WRAP73, DDX56, BECN1, ZFP37, ZNF718, LZTR1, CCDC12, CRYAB, KIAA0930, MRPL27, MXI1, TOLLIP, MPI, OVOL1, PKP3, SNRPC, GPR161, KRT26, HSBP1L1, CYBC1, SH3GLB2, TMEM120A, NR1I3, MYH7B, ZC3H6, RTN1, SPATA13, NCOA6, MSRA, CEBPA, DCXR, TRMT9B, SPOCK2, RHBG, GNG3, MARCKSL1, FHOD1, CD9, DDX19A, PPP2R2C, RALGAPA2, KRT24, ERI3, SDHAF1, MITF, SYT1, GPT, POU6F2, ADAM2, YDJC, NPDC1, FOXO6, ATP5MC1, BRMS1L, CNGB3, GRB10, DCTN3, TUT1, KBTBD11, CHST14, H1-6, ZNF568, HSD17B8, DHRS7B, CREBL2, PRUNE2, ACTR3C, PEMT, OCM2, ROPN1, CREB3L1, SBF1, TNFAIP1, GRXCR2, MEX3D, TCF12, FAM13C, PCDH1, HDAC11, SMARCB1, ENTPD2, THUMPD1, AQP3, ATP13A3, TACC2, ENG, POMT2, COG6, FAM161B, ANKRD61, ZNF529, CHRNA3, ICOSLG, WRAP53, ZNF37A, ARMH4, GPR33, CBX5, SEMA3F, SKIC8, XKR6, DGCR8, GLB1L2, TMEM18, SULT1A1, FRK, RTF2, NBPF9, DGLUCY, NR3C1, RCCD1, CTNNBL1, RMDN3, SYT4, SUGP2, IQGAP3, FAM178B, CMSS1, ATPAF1, TUBA4A, TNFAIP8L2-SCNM1, POU2AF3, KBTBD12, GGA1, TUBGCP2, ARK2C, NBEAL2, PLCB1, WDR18, SGK3, NACC1, RNF151, TIPIN, RNF40, F12, PCDHA8, RAMAC, RGL1, FAAH, OR6N2, ZNF587, F11R, NUPR1, SPAAR, CBY1, FOXD2, GAS2L1, OR2A1, TBC1D10C, TIMM10, CNGA4, MRPL45, SIRT6, PET100, ALG14, CAMKK2, NPIPA3, CHMP3, DNAJC11, ATP6V0D1, MCM7, AFF3, LELP1, GRB7, ECHS1, PPP1R7, OVOL2, CHD4, PLEKHS1, TRUB1, POLR2J3, UCK1, CINP, GON4L, ZNF493, EVA1B, MTX3, RLN1, ABCB8, CYP17A1, MAPT, CHLSN, SLC22A3, BAMBI, PPP1R10, BMPR1B, LTBP4, TMBIM1, CNTN4, AURKB, GAMT, TM7SF2, TC2N, NPLOC4, PGAM2, DGUOK, STOX1, SERINC3, MRPL39, CIAO2B, P2RX6, EFS, TRPA1, UBTFL1, KIF2C, VAMP1, PABPN1, ARPC4-TTLL3, ITK, OR1B1, SLC26A3, POTEG, UNKL, NDUFA5, RPL19, CPA2, BDH1, ELF1, SETD4, CDK5RAP2, ABHD3, TOMM6, PAFAH2, TTLL6, KAT5, MTMR14, APPL2, SLC45A3, RAB43, ST3GAL5, GSTZ1, FANK1, C10orf95, ACCS, LARP7, GRAMD1C, KLHDC8A, LCN12, ADAMTSL4, NHSL1, ENTPD8, LACC1, KIAA1217, CFAP43, EPS15, ZNF557, TMEM200B, MRPS15, ZSCAN12, SLC27A2, GRINA, RHOT2, JAM3, ZNF527, RUMY3, BCL2L15, PRRC2A, GSS, ZNF738, RABEPK, SERTAD3, TUBG2, IQGAP2, ENDOG, KCNG1, FANCF, SLC46A1, BTBD8, UMODL1, ANKRD44, C11orf86, F2RL2, MAP3K12, ABCD4, ALDH2, CAMK2N2, ST14, CLDN23, TMCC2, H1-4, CCDC40, SLC39A3, MED25, RARB, ACBD6, IGSF8, OR2V1, PABIR1, SPTBN2, TSPAN4, GDF5, SWI5, LRRC27, C1QTNF4, SP8, AOPEP, C7, RAB5C, ABCC6, NEK9, TMEM128, MAEL, STAC2, BRK1, GNG7, EIF2D, SLC6A9, KLF1, ACTR1B, RAPSN, PTK2B, CEP20, KRT33B, SELENOO, RFT1, ZFP2, MTG1, ELOVL7, ZG16, UBE4A, INSM2, CCDC71L, ZNF721, PACSIN2, DPYSL2, NAA38, STYXL1, POLM, HACL1, FAHD2A, REP15, ZNF142, EME1, TNFSF13, HOXC4, MAK, CRY2, ZNF254, TSKU, GRHL2, PPP2R5C, ABHD15, OR52I1, MSRB2, MYG1, LOC102725191, AJM1, CRYZ, FAM90A7, C1orf226, FBRS, ALG9, EFHD1, MATCAP1, NECAP2, BRINP3, EOGT, VAT1, ZMYM2, KHNYN, PYCR1, FAM89A, DYNC1I1, HYPK, NLRX1, SOWAHB, ANTKMT, CCDC185, RAB11FIP4, TMEM147, LRRC42, REEP1, DNAH11, PIERCE1, THRSP, PEX5, SYF2, HPS6, DCDC2B, NLRP5, MPV17, ACSM3, SPRR1B, PPIB, TM2D1, OR10G8, TCTN1, HID1, TMEM139, KLHL35, GOLGA6D, NTMT1, ZNF532, STAG3, MCRIP2, RPH3AL, DRG1, NSD2, SPATA20, ERICH5, MCM2, SLC27A4, WARS1, ATG101, METTL27, CDKN2B, RSPH10B2, HSPB1, SLC44A4, SH3BP2, FTCDNL1, ZDHHC23, SNTA1, ADAMTS3, UQCRFS1, UBA7, GOLGA6L2, HOPX, SLAIN1, SMIM26, GDF11, ATP6V0A1, CTC1, LZTS3, TIMM50, ZRANB2, SIDT2, ZNF197, ARRDC4, CDC20, MEIG1, TPM3, LRRTM2, EFNA4, CCDC3, ZFPM1, L3MBTL2, CDH1, CRTC1, DERL1, PEX39, CKMT1B, ANKRD33B, C8G, HGD, PODXL, OR4X2, PNKD, USP6NL, CORO1B, CTDP1, IFT20, GPX4, THRA, GARNL3, ANK3, MED9, POLR2C, IFIT1B, PACRGL, ZNF789, DNAAF9, TOE1, EPB41L4A, IPO11, IL20RB, MED1, PARVB, ATP6V0C, GADL1, WDR31, SQSTM1, DHX40, DCTPP1, PFKFB3, SPATA46, RITA1, CUTA, HMGCL, ZIC4, SDCBP2, EFNA3, ZBTB12, BATF2, KIF3B, CFHR5, ZNF500, ZNF426, ZNF84, RALYL, ZNF689, PTPRU, NADK, SLC25A24, OR4X1, TUBA4B, PDE10A, MCPH1, AP1B1, PAQR4, CFAP263, SMUG1, ARRDC1, SLC16A10, LMCD1, UBTF, ESAM, VWA5A, SPMIP6, MLX, AMPD3, WBP1L, TOR3A, NSUN4, ZNF32, BNIP5, STX19, ZIC1, KGD4, LPCAT1, GOLGA2, RBM8A, RND2, ZFAT, ZBTB16, GABARAP, NUDT12, NT5M, DOLPP1, DDX41, MLLT6, TLCD4, WDR25, MKNK1, DNASE2, ALDH1B1, SNRPD2, PCK2, FGGY, GTF3C1, WDR6, TCF21, ERLIN2, LNPEP, ZNF561, ZNF141, TEX14, ALDH1A1, PHYKPL, GCAT, PEX1, OGFRL1, DRAXIN, CCAR2, TBC1D14, E4F1, LRRC26, SH3GL3, FPGS, MTNR1B, PCK1, NAALAD2, DNAJC18, TNFAIP8, EDF1, SNX29, CSGALNACT2, FGFR1, GNPDA1, NDUFS8, C7orf33, AP1M2, GRK7, CTBP2, PSENEN, PPCDC, CFAP92, COXFA4L2, NPIPB13, CPNE7, KDF1, CES2, SETD9, DYRK4, MCTP1, RPS10, GGT6, RPUSD1, RABEP2, ENKUR, CASP5, TMEM108, MTF1, ECE2, SLC37A2, ZNF83, NPIPA8, OR6K2, SLC9A2, C9orf43, SCARF2, PTPRF, AKAP19, MUTYH, CENPS, ERGIC3, KANK1, RNF41, C4orf36, ETFBKMT, PKNOX2, MPZ, INSIG1, KDM6B, LGALS8, ELAPOR2, SPRYD4, KIT, GOLGA8B, SMKR1, SLC39A7, TRIM49C, MYRIP, GAA, CHDH, TSPAN33, ATF4, BEST1, TOMM22, LSM14B, ZNF875, PSMD7, PDE4DIP, OST4, MORN5, PHF23, SPON2, TTC4, CLEC11A, PPP4C, MRPL23, TMED10, ACIN1, MKRN3, RPL37A, PPIL6, USP17L18, GTF2F1, SNX4, DENND10, TMEM87B, PIGO, SLC1A3, TFAM, PNPLA2, LDB1, BCAR3, PCP2, ZNF232, MPC1, EZH1, CTBP1, FCRL6, RIC3, KRT38, MESP1, CLDND2, DDX10, RPS17, ZNF607, DHFR, UBXN2B, CNTD1, CARTPT, NPAS4, RBM42, PDE4B, CLIP2, SPATA24, SEMA4D, PMEPA1, CYP4V2, LHX2, ZNF263, OTOA, DDX55, CHRNA7, NKX3-1, NFYA, STK40, TPT1, SLC1A1, CARS1, SLC35A4, ZNF304, RBM34, OR2T29, ARFGAP3, USP49, TMEM209, MTRES1, IL20RA, RFXANK, TLN1, FAM53C, ZNF48, SYNGAP1, PTTG2, TTC1, GSTM2, TSTD1, UXS1, PDE4A, PPP1R12A, EBF3, SURF6, SFRP1, PPIP5K1, BEND4, AKNAD1, CCDC78, ESRRG, AGPS, OR13C8, UNC45A, RER1, ZNF517, GTF2E1, KAT8, NPIPA1, TOX3, CDC20B, NLRP7, RPAP1, ZNF771, ZRANB1, PUS7L, FEZF1, NEDD8-MDP1, PTPN6, PGBD1, TP53I13, METTL3, SERINC2, MAP3K7CL, TRIM7, TINAGL1, UQCC4, GSN, ANKRD24, AGK, SH2B1, FNDC3A, DORIP1, EBF2, OLFML2A, BNIP3L, RHBDL2, RAD54L, CNOT9, SLC26A4, SH3BP5L, UROD, PTGFR, ERLN, RETREG1, POGZ, NPIPB5, DYNLT2, USP54, TTC12, FAM174B, PHTF2, DICER1, TMEM192, CIAO2A, LSMEM2, OMD, TREX1, FOXG1, BLVRB, CDH26, CD74, ZNF583, CLMN, LUC7L2, TSC22D4, SGSM1, EPHA7, ZNF675, ENTPD1, ACER2, GBF1, SUPT4H1, SMPD2, HOXC5, TFG, NDUFA6, VAC14, RNF123, CDK2AP2, PIP4K2B, CIB1, TRAK1, SNX15, RCBTB1, TASP1, MRPS14, PAXX, MACO1, MRPS24, DNAAF5, KDM4C, TOR1A, CFAP126, RCOR1, AHCY, TPRN, DAPK2, USP17L5, SLC25A26, TLCD1, TRIM42, GPR158, MKS1, KCTD21, POPDC1, UPK3BL1, AMZ2, LDAH, NABP2, MRPS22, POLE3, MRTFB, VLDLR, ZMYND10, SHROOM1, GJA9, THPO, PLOD1, ZNF34, TBL3, GBP6, TIPE1, GREB1, PRKAR2B, UTP20, HOMEZ, LIX1, EXOC4, IFT38, MT1E, MYCBP, WNK2, IFI35, PUF60, TMEM230, ZNF444, TLK1, PGBDF, NPHP4, PDZRN3, TMEM119, OR1K1, AGXT2, PER2, ENOX1, DLG2, ENO4, TBC1D5, ZGRF1, SENP3, IDNK, MED8, CATSPER2, TEX264, PIMREG, RALGDS, DDO, PCLO, ZNF30, NEDD8, THSD4, DIPK1A, SOD2, LTV1, ACTN3, PALMD, HOGA1, MED29, GFM2, YIF1A, DNAJB2, MCCD1, DUSP3, RELL1, OARD1, EPHX2, TBC1D22A, GUCY1A1, HRCT1, TOM1L2, BEND5, ZNF606, SV2B, PRICKLE4, DNAJC12, FCGR1A, OR10G9, CLPP, ZNF512, CYSRT1, RPS19, SPDYE2B, HINT3, CA6, NBR1, VPS51, TRRAP, SF3A3, CYC1, FAAP24, TUBB2A, B4GALNT4, LIN7A, ODAD4, LCE2D, PNPLA6, ECD, ETS1, MTMR9, ZNF662, METTL1, UEVLD, SLC39A13, THNSL1, TMEM88, ZNF860, CAPNS1, CLDN12, RAB3A, GREM2, PPIAL4F, PTGES2, LASP1, GASK1A, EXPH5, SNAPC2, BBC3, MDH1B, CDKN2D, GLYATL1, SPECC1L, BUB1B-PAK6, CAMLG, IL17RA, FILIP1L, RAB25, EFCC1, ACSL1, AMY2A, ZSCAN26, SAMM50, STX3, NAALADL2, CDC26, INTS4, OPN1SW, INTS10, TARDBP, LCE6A, NDUFA8, RRM2B, TMT1A, SACS, MEX3B, ICA1L, TSPAN14, MAP4K1, MED28, ZNHIT2, SMARCD3, TRAPPC3, TBC1D2, USF2, TAF10, VANGL2, MAST4, MYH9, UBE2M, ZNF212, CSNK2B, ATG4D, TRIP4, TMEM250, CHRD, ENPP2, C1orf122, OR4C3, PAM16, PLGRKT, LRRIQ4, PKIB, TJP2, CFAP119, EHF, CERS4, NDST1, ZBTB37, SERINC1, TRAF4, PDXP, GADD45G, ZMYND12, ZC3HC1, ZNF287, ING4, H4C3, CHTOP, DCTN6, AK5, TNS2, TNFRSF19, DOHH, SEC61A2, NIPAL1, RPS20, PGAP2
